Paper: PMC9494812 (part 2 of 7)
Source: Rummagene, which extracts columns of genes from supplementary tables. Genes are given as human symbols even where the study used another organism, and not in the table's order.

Column: 40478_2022_1414_MOESM10_ESM.xlsx-MaxQuant_Filtered_Discovery-SOMA_INJ_PROTEINS; 40478_2022_1414_MOESM10_ESM.xlsx-Neuronal_Protein_List_Discovery-Neuronal_Injury
Genes (2346): AAK1 AAMP AARS1 AARS2 ABAT ABCD3 ABCE1 ABCF1 ABHD16A ABI1 ABI2 ABL1 ABLIM1 ABRAXAS2 ABTB3 ACAA1 ACAA2 ACACA ACADM ACAT1 ACAT2 ACBD7 ACIN1 ACLY ACO2 ACOT7 ACOT9 ACOX1 ACP1 ACSL3 ACTB ACTBL2 ACTC1 ACTG1 ACTN1 ACTN4 ACTR1A ACTR1B ACTR2 ACTR3 ADAM10 ADAM9 ADAR ADD1 ADD2 ADD3 ADGRB3 ADGRG1 ADGRL1 ADGRL2 ADGRL3 ADH5 ADISSP ADK ADNP ADPGK ADPRS ADRM1 ADSL ADSS2 AFDN AFG3L2 AGAP1 AGAP3 AGK AGL AGO3 AGPS AGRN AHCY AHCYL1 AHCYL2 AHNAK AHNAK2 AIFM1 AIMP1 AIP AK1 AK2 AKAP1 AKAP12 AKAP9 AKR1A1 AKR1B1 AKR1C1 AKR7A2 AKT1 AKT1S1 AKT3 ALCAM ALDH1B1 ALDH1L2 ALDH2 ALDH3A2 ALDH4A1 ALDH5A1 ALDH6A1 ALDH7A1 ALDH9A1 ALDOA ALDOC ALS2 ALYREF AMPD2 ANK2 ANK3 ANKFY1 ANKHD1 ANKRD17 ANKRD50 ANP32A ANTXR1 ANXA1 ANXA2 ANXA4 ANXA5 ANXA6 ANXA7 AP1B1 AP1M1 AP2A1 AP2B1 AP2M1 AP2S1 AP3B1 AP3B2 AP3D1 AP3M2 APBB1 APC APEH APEX1 API5 APLP1 APLP2 APMAP APOOL APP APPL1 APPL2 APRT ARCN1 ARFGAP2 ARFGAP3 ARFGEF1 ARHGAP1 ARHGAP12 ARHGAP21 ARHGAP23 ARHGAP33 ARHGAP35 ARHGDIA ARHGDIB ARHGEF12 ARHGEF2 ARHGEF6 ARHGEF7 ARID1A ARID1B ARIH1 ARL3 ARL6IP5 ARL8A ARL8B ARNT2 ARPC1A ARPC2 ARPC3 ARPC4 ARPIN-AP3S2 ARPP19 ARRB1 ARVCF ASAH1 ASAP2 ASMTL ASRGL1 ATAD1 ATAD3A ATAT1 ATG3 ATIC ATL1 ATOX1 ATP13A1 ATP1A1 ATP1A2 ATP1A3 ATP1B1 ATP1B2 ATP2A2 ATP2B1 ATP2B4 ATP2C1 ATP5F1A ATP5F1B ATP5F1C ATP5F1D ATP5ME ATP5MF ATP5PB ATP5PD ATP5PO ATP6V0A1 ATP6V1A ATP6V1B2 ATP6V1C1 ATP6V1E1 ATP6V1G1 ATP6V1G2 ATP9A ATRN ATRX ATXN10 ATXN2 ATXN2L ATXN3 BABAM1 BAG3 BAG5 BAG6 BAIAP2 BASP1 BAX BCAP31 BCAS2 BCAS3 BCAT1 BCLAF1 BCR BDH2 BICD2 BIN1 BLMH BMPR2 BNIP1 BOLA2 BORCS6 BRCC3 BRSK1 BRSK2 BSG BUB3 BUD31 BYSL C11orf68 C1QBP C1orf198 C2CD5 CACNA2D1 CACYBP CAD CADM1 CADM2 CADM3 CADM4 CADPS CALD1 CALM3 CALR CALU CAMK2B CAMK2D CAMK2G CAMLG CAMSAP1 CAMSAP2 CAMSAP3 CAND1 CANX CAP1 CAP2 CAPN1 CAPN2 CAPN5 CAPZA1 CAPZA2 CAPZB CARHSP1 CARM1 CARS1 CASK CASP3 CASP6 CBARP CBL CBX1 CBX3 CBX5 CBX8 CC2D1A CCAR1 CCAR2 CCDC12 CCDC124 CCDC22 CCDC43 CCDC50 CCDC6 CCDC85C CCDC88A CCDC92 CCS CCT2 CCT3 CCT4 CCT5 CCT6A CCT7 CCT8 CD2BP2 CD320 CD47 CD59 CDC37 CDC42 CDC42BPB CDC42EP4 CDC5L CDH10 CDH2 CDH4 CDH8 CDK11B CDK5 CDK6 CDKN1B CDKN2AIP CDV3 CELF1 CELF2 CELSR2 CELSR3 CENPE CEP170 CEP170B CEP41 CFAP20 CFDP1 CFL1 CFL2 CHAMP1 CHCHD3 CHCHD6 CHD4 CHL1 CHMP2A CHMP4B CHMP5 CHMP6 CHORDC1 CIAO2B CIAPIN1 CIRBP CISD1 CISD2 CKAP4 CKAP5 CKB CKMT1A CLASP1 CLASP2 CLCC1 CLCN6 CLIC1 CLINT1 CLIP1 CLIP2 CLNS1A CLPB CLPP CLSTN1 CLTA CLTB CLTC CLU CLUH CMAS CMBL CMIP CMPK1 CNBP CNDP2 CNN2 CNN3 CNOT1 CNOT12 CNP CNPY2 CNPY4 CNRIP1 CNTN1 COA3 COASY COLGALT1 COMMD9 COPA COPB1 COPB2 COPE COPG1 COPG2 COPS2 COPS3 COPS4 COPS5 COPS7B COPS8 COPZ1 CORO1A CORO1B CORO1C CORO7-PAM16 COTL1 COX17 COX4I1 COX5B COX6A1 COX6B1 COX6C CPE CPNE1 CPNE3 CPSF2 CPSF6 CPSF7 CPT1A CRABP1 CRABP2 CRACD CRAT CRB2 CRELD2 CRIP2 CRK CRKL CRMP1 CROCC CRTC1 CRYZ CS CSDE1 CSE1L CSK CSNK1D CSNK1E CSNK2A1 CSNK2A2 CSNK2B CSPG5 CSRP2 CSTB CSTF2 CSTF2T CTBP2 CTCF CTH CTNNA1 CTNNA2 CTNNB1 CTNNBL1 CTNND1 CTNND2 CTPS1 CTPS2 CTSB CTSC CTSD CTTN CTTNBP2NL CUL1 CWC15 CXADR CYB5A CYB5R3 CYCS CYFIP1 CYFIP2 CYRIB CYTH2 DACT3 DAD1 DARS1 DAZAP1 DBI DBN1 DBNL DCAF7 DCAKD DCC DCHS1 DCLK1 DCLK2 DCPS DCTN1 DCTN2 DCTN3 DCTN4 DCTN5 DCX DCXR DDAH1 DDAH2 DDB1 DDI2 DDOST DDR1 DDX1 DDX17 DDX19A DDX39A DDX39B DDX3X DDX42 DDX5 DDX6 DECR1 DENR DFFA DGKQ DGKZ DHCR7 DHRS1 DHX15 DHX36 DHX9 DIABLO DIAPH1 DICER1 DIP2A DIP2B DIP2C DIS3 DIS3L2 DLAT DLD DLG3 DLST DMXL2 DNAJA1 DNAJA2 DNAJB1 DNAJB11 DNAJC10 DNAJC13 DNAJC8 DNASE2 DNER DNM1 DNM1L DNM2 DNM3 DNMBP DNPH1 DOCK4 DOCK7 DPF2 DPP3 DPYS DPYSL2 DPYSL3 DPYSL4 DPYSL5 DR1 DST DSTN DUT DYNC1H1 DYNC1I1 DYNC1I2 DYNC1LI1 DYNC1LI2 DYNLL1 DYNLRB1 DYRK1A EBF3 ECH1 ECHS1 ECI2 EDC3 EDC4 EDF1 EDIL3 EEA1 EEF1A1 EEF1A2 EEF1B2 EEF1D EEF1G EEF2 EEFSEC EFHD2 EFNB3 EFTUD2 EGFR EGLN1 EHBP1 EHD1 EIF2A EIF2AK2 EIF2B3 EIF2B4 EIF2S1 EIF2S2 EIF2S3 EIF3A EIF3B EIF3C EIF3D EIF3G EIF3I EIF3J EIF4A1 EIF4A2 EIF4A3 EIF4B EIF4EBP2 EIF4ENIF1 EIF4G1 EIF4G2 EIF4G3 EIF4H EIF5 EIF5A EIF5B EIF6 EIPR1 ELAVL1 ELAVL2 ELAVL3 ELAVL4 ELFN1 ELMO1 ELMO2 ELOB ELOC EMC4 EMC8 EMD EML1 EML4 ENAH ENO1 ENO2 ENOPH1 ENSA EPB41 EPB41L1 EPB41L2 EPB41L3 EPHA3 EPHA4 EPHA5 EPHA7 EPHB1 EPHB2 EPHB3 EPM2AIP1 EPN1 EPN2 EPRS1 EPS15 EPS15L1 EPS8 ERAP1 ERBB4 ERBIN ERC1 ERCC1 ERGIC1 ERH ERLIN2 ERO1A ERP29 ERP44 ESD ESYT1 ETFA ETFB EVI5L EWSR1 EXOC2 EXOC3 EXOC4 EXOC5 EXOC6B EZR FABP5 FABP7 FADS1 FAF1 FAF2 FAM117B FAM120A FAM171A2 FAM8A1 FARP1 FARSA FARSB FASN FAT3 FAU FBL FBLN1 FBXO30 FCHSD2 FDFT1 FDPS FDX2 FDXR FECH FER FERMT2 FGFBP3 FH FHL1 FIP1L1 FIS1 FKBP10 FKBP15 FKBP1A FKBP2 FKBP3 FKBP4 FKBP5 FKBP9 FLII FLNA FLNB FLNC FLOT1 FLOT2 FMN2 FN3K FNBP1L FOXK1 FRMD4A FSCN1 FSD1 FSD1L FTH1 FTL FTO FUBP1 FUBP3 FUS FXR1 FXR2 FYN G3BP1 G3BP2 G6PD GAA GAB1 GABARAPL2 GADD45GIP1 GAK GALE GALK1 GALM GALNT2 GAN GANAB GAP43 GAPDH GAPVD1 GARS1 GART GATAD2B GATD1 GATD3 GCSH GDAP1 GDI1 GDI2 GDPD1 GDPD2 GEMIN5 GET3 GFM1 GFPT1 GFRA1 GFUS GGCT GIGYF2 GIT1 GLB1 GLDC GLG1 GLIPR2 GLO1 GLOD4 GLUD1 GLUL GLYR1 GMFB GMPPB GMPS GNA11 GNA13 GNAI1 GNAI2 GNAI3 GNAO1 GNAQ GNAS GNAZ GNB1 GNB2 GNB4 GNG12 GNG2 GNL1 GNS GOLGA3 GOLGA5 GOLGB1 GOLIM4 GOLM1 GOLM2 GON7 GOT1 GOT2 GPAA1 GPC2 GPC4 GPC6 GPHN GPI GPKOW GPM6A GPM6B GPN1 GPRC5B GPRIN1 GPS1 GPSM1 GRB10 GRB2 GRHPR GRIPAP1 GRK2 GRK5 GRN GSE1 GSK3A GSK3B GSN GSPT1 GSPT2 GSR GSS GSTO1 GSTP1 GTF2F1 GTF2I GTF3C1 GTPBP1 GYG1 GYS1 H1-2 H1-3 H1-4 H1-5 H2AC18 H2AC6 H2AX H2AZ2 H2BC11 H2BC12L H2BC15 H3C12 H4C8 HACL2 HADHA HADHB HAGH HARS1 HCFC1 HDAC6 HDGF HDGFL3 HDHD2 HDHD3 HDLBP HECTD4 HEXB HGS HIBCH HIGD1A HINT1 HINT2 HINT3 HIP1 HIP1R HK1 HMGA1 HMGB1 HMGB2 HMGCS1 HMOX2 HNRNPA0 HNRNPA1 HNRNPA2B1 HNRNPA3 HNRNPAB HNRNPC HNRNPD HNRNPDL HNRNPF HNRNPH1 HNRNPH2 HNRNPH3 HNRNPK HNRNPL HNRNPLL HNRNPM HNRNPR HNRNPU HNRNPUL1 HNRNPUL2 HOOK3 HP1BP3 HPCAL1 HRAS HSD17B10 HSD17B4 HSDL1 HSDL2 HSP90AA1 HSP90AB1 HSP90B1 HSPA1B HSPA4 HSPA4L HSPA5 HSPA6 HSPA8 HSPA9 HSPB1 HSPD1 HSPE1 HSPE1-MOB4 HSPH1 HTATSF1 HTRA1 HUWE1 HYOU1 IARS1 IARS2 IDH1 IDH2 IDH3A IDH3G IDI1 IFT140 IFT27 IGBP1 IGF1R IGF2BP1 IGF2BP2 IGF2BP3 IGF2R IGFBP2 IGSF3 IK ILF2 ILF3 IMMT IMPA1 IMPDH2 INA INPP5F INPPL1 INTS3 IPO5 IPO7 IPO9 IQGAP1 IQSEC1 IRF2BP1 IRF2BP2 IRF2BPL IRGQ ISYNA1 ITFG1 ITGA6 ITGAV ITGB1 ITGB4 ITGB5 ITGB8 ITPA ITPK1 ITSN1 IVD IWS1 JAM2 JAM3 JPT1 JPT2 KALRN KARS1 KAZN KBTBD11 KCMF1 KCTD12 KDM1A KDM3B KHDRBS1 KHDRBS3 KHSRP KIDINS220 KIF1A KIF1B KIF21A KIF21B KIF2A KIF3A KIF3B KIF5A KIF5B KIF5C KIRREL1 KLC1 KLC2 KLC4 KLHL11 KLHL22 KPNA2 KPNB1 KRAS KSR1 KTN1 KYAT3 L1CAM L3HYPDH LAMB2 LAMP1 LAMTOR1 LAMTOR5 LAP3 LARP1 LARS1 LARS2 LASP1 LDB1 LDHA LDHB LEMD2 LETM1 LGALS1 LGALS3BP LHPP LIMA1 LIMCH1 LIMD2 LIN7A LIN7B LIN7C LINGO1 LLGL1 LMAN1 LMAN2 LMCD1 LMNA LMNB1 LMNB2 LMTK3 LNPK LOC102724594 LONP1 LPP LRIG1 LRP1 LRP2 LRP8 LRPPRC LRRC40 LRRC47 LRRC4B LRRFIP1 LSAMP LSM14B LSM2 LSM3 LSM5 LSS LTA4H LUC7L LUC7L2 LUC7L3 LYSMD1 LZTFL1 MACF1 MACROD1 MACROD2 MADD MAGED1 MAGED2 MAGED4 MAGI1 MAGOH MAGOHB MAN2B1 MAP1A MAP1B MAP1LC3B MAP2 MAP2K1 MAP2K2 MAP2K4 MAP2K6 MAP4 MAP4K3 MAP4K4 MAP4K5 MAP6 MAP7D1 MAPK1 MAPK3 MAPK8IP3 MAPRE1 MAPRE2 MAPRE3 MAPT MARCKS MARCKSL1 MARK3 MARS1 MAT2A MAT2B MATR3 MAZ MBNL1 MBOAT7 MCAM MCCC1 MCCC2 MCM6 MCRIP1 MCTS2 MDH1 MDH2 MDK ME2 MEA1 MEGF8 MEMO1 MESD MEST METAP2 METTL26 MEX3A MFF MGST3 MIA3 MICAL3 MID1 MIF MINDY1 MINK1 MLEC MLLT11 MLST8 MMP15 MMUT MOCS3 MOGS MPDZ MPI MPP2 MPRIP MPST MRC2 MRPL13 MRPL15 MRPL24 MRPL4 MRPL45 MRPS11 MRPS31 MRTFB MSI1 MSN MSRA MT-CO2 MTA2 MTAP MTCH2 MTCL1 MTCL2 MTCL3 MTDH MTFR1L MTHFD1 MTMR1 MTMR2 MTOR MTREX MTSS2 MVB12B MVD MXRA7 MYCBP2 MYDGF MYEF2 MYG1 MYH10 MYH11 MYH9 MYL12A MYL6 MYO18A MYO5A MYO6 MYOF NAA10 NAA15 NAA50 NACA NACAD NADK2 NAGA NAMPT NANS NAP1L1 NAP1L4 NAPA NAPB NAPG NARS1 NASP NAV1 NBEA NCALD NCAM1 NCAM2 NCBP1 NCBP2 NCEH1 NCKAP1 NCLN NCOA5 NCOR1 NDRG3 NDUFA13 NDUFA7 NDUFA8 NDUFAF2 NDUFB8 NDUFB9 NDUFS1 NDUFS3 NDUFS6 NDUFV1 NEBL NECAP1 NECTIN2 NEDD1 NEDD4L NEDD8 NEDD8-MDP1 NEFL NEFM NEGR1 NELFE NENF NEO1 NES NF1 NFASC NFS1 NFXL1 NFYA NGLY1 NHERF1 NHLRC2 NIBAN2 NIPSNAP1 NIPSNAP2 NIT1 NIT2 NKIRAS2 NLGN2 NLGN3 NLGN4X NLN NME1 NME1-NME2 NME4 NMT1 NNT NOMO1 NONO NOP56 NOSIP NOTCH1 NOTCH2 NOTCH3 NOVA1 NOVA2 NPC1 NPC2 NPEPPS NPLOC4 NPM1 NPTN NR2F1 NRAS NRCAM NRP1 NRP2 NRXN1 NSDHL NSF NSFL1C NSUN2 NTN1 NTRK2 NUCB1 NUCB2 NUCLEOLIN NUDC NUDCD2 NUDCD3 NUDT3 NUDT5 NUDT9 NUFIP2 NUMA1 NUP107 NUP133 NUP155 NUP205 NUP210 NUP214 NUP35 NUP93 NUP98 OAT OCIAD1 OCRL OGA OGDH OLA1 OPA1 OPTN OS9 OSBP OSBPL11 OSBPL1A OSBPL8 OSBPL9 OTUB1 OXCT1 OXSR1 P4HA1 P4HB PA2G4 PABPC1 PABPC3 PABPC4 PABPN1 PACS1 PACS2 PAF1 PAFAH1B1 PAFAH1B3 PAICS PAK1 PAK2 PAK3 PALLD PALM PAM PANK4 PAPSS1 PARK7 PARP1 PAWR PAXX PBLD PBXIP1 PC PCBP1 PCBP2 PCCA PCCB PCDH1 PCDH17 PCDH7 PCDH9 PCDHB2 PCID2 PCK2 PCLO PCM1 PCMT1 PCNA PCNP PCSK1N PCYOX1 PCYT1A PCYT1B PCYT2 PDAP1 PDCD5 PDCD6IP PDE12 PDE6D PDHA1 PDHB PDIA3 PDIA4 PDIA6 PDLIM1 PDLIM2 PDLIM3 PDLIM5 PDPK1 PDXDC1 PDXK PDXP PEA15 PEBP1 PEG10 PELO PELP1 PEPD PEX5 PFAS PFDN1 PFDN2 PFDN4 PFDN6 PFKL PFKM PFKP PFN1 PFN2 PGAM1 PGD PGK1 PGK2 PGLS PGM2L1 PGM3 PGRMC1 PHACTR4 PHB1 PHB2 PHF5A PHF6 PHGDH PHLDB1 PHPT1 PHYHIPL PI15 PICALM PIK3C2B PIK3CA PIN1 PIP4K2A PIP4K2B PIP4P1 PIP4P2 PIP5K1C PIR PITHD1 PITPNA PITPNB PITRM1 PJA2 PKIA PKM PKN1 PLAA PLBD2 PLCB1 PLCD1 PLCG1 PLD3 PLEC PLEKHA5 PLGRKT PLIN3 PLOD3 PLPBP PLPP3 PLPPR3 PLRG1 PLS3 PLXNA1 PLXNA2 PLXNA3 PLXNA4 PLXNB1 PLXNB2 PMPCA PMPCB PMVK PNP PNPO POFUT1 POFUT2 POGZ POLDIP3 POLR1C POLR2A POLR2B POLR2I PON2 POR PPA1 PPAT PPFIA1 PPFIA2 PPFIA3 PPIA PPIB PPIL3 PPM1A PPM1B PPM1E PPM1G PPM1H PPME1 PPP1CA PPP1CB PPP1R11 PPP1R12A PPP1R12C PPP1R14B PPP1R14C PPP1R18 PPP1R2 PPP1R21 PPP1R7 PPP1R8 PPP2CA PPP2CB PPP2R1A PPP2R2A PPP2R5D PPP2R5E PPP3CA PPP3CB PPP4C PPP4R1 PPP5C PPP6C PPP6R2 PPT1 PRAF2 PRCP PRDX1 PRDX2 PRDX4 PRDX5 PRDX6 PREB PREP PREPL PREX1 PRKAA1 PRKACA PRKACG PRKAR1A PRKAR2A PRKAR2B PRKCA PRKCSH PRKDC PRKRA PRMT1 PRMT5 PRP4K PRPF19 PRPF6 PRPF8 PRPH PRPSAP2 PRR36 PRRC2A PRRC2C PRRT2 PRUNE1 PSAP PSAT1 PSIP1 PSMA1 PSMA2 PSMA3 PSMA4 PSMA5 PSMA6 PSMA7 PSMB1 PSMB2 PSMB4 PSMB5 PSMB6 PSMC1 PSMC2 PSMC3 PSMC4 PSMC5 PSMC6 PSMD1 PSMD11 PSMD12 PSMD13 PSMD14 PSMD2 PSMD3 PSMD4 PSMD6 PSMD7 PSMD9 PSME3IP1 PSMF1 PSMG1 PSPC1 PSPH PSRC1 PTBP1 PTBP2 PTGES3 PTGES3L-AARSD1 PTGFRN PTGR2 PTK2 PTK7 PTMA PTMS PTN PTPN1 PTPN11 PTPN23 PTPRD PTPRF PTPRS PTPRZ1 PTTG1IP PTX3 PUF60 PUM1 PURA PURB PXN PYCR1 PYGB PYGL PYM1 QARS1 QDPR QKI QTRT1 RAB10 RAB11B RAB14 RAB18 RAB1A RAB1B RAB21 RAB2A RAB2B RAB31 RAB39A RAB3A RAB3C RAB3D RAB3GAP1 RAB3GAP2 RAB4B RAB5A RAB5B RAB5C RAB6B RAB7A RAB8A RABEP1 RABEP2 RABGAP1 RABGGTA RABGGTB RABIF RABL6 RAC1 RAC3 RACK1 RAD23A RAD23B RAD50 RAE1 RAF1 RALA RALB RALGAPB RALY RAMAC RAN RANBP1 RANBP2 RANBP3 RANBP9 RANGAP1 RAP1A RAP1B RAP1GDS1 RAP2C RAPGEF1 RAPGEF2 RAPH1 RARS1 RAVER1 RBBP4 RBBP6 RBBP7 RBM10 RBM12 RBM14 RBM15 RBM26 RBM3 RBM33 RBM39 RBM4 RBM4B RBM8A RBMX RBMXL1 RBSN RBX1 RCC1 RCC2 RCN1 RCN2 RDH11 RDX RECQL REEP2 REM2 REPS1 RFTN1 RHOA RHOB RHOC RIC8A RING1 RNF114 RNF126 RNF2 RNF20 RNF40 RNH1 RNMT RNPEP RO60 ROBO1 ROCK2 RPA1 RPL10 RPL10A RPL11 RPL12 RPL13 RPL13A RPL14 RPL15 RPL17 RPL18 RPL18A RPL21 RPL22 RPL23 RPL23A RPL26 RPL27 RPL28 RPL29 RPL3 RPL30 RPL31 RPL32 RPL36 RPL36A RPL37A RPL38 RPL4 RPL5 RPL6 RPL7 RPL7A RPL8 RPL9 RPLP0 RPN1 RPN2 RPRD1B RPRD2 RPS10 RPS10-NUDT3 RPS11 RPS12 RPS13 RPS14 RPS15A RPS16 RPS17 RPS18 RPS19 RPS20 RPS21 RPS27A RPS28 RPS3 RPS3A RPS4X RPS5 RPS6 RPS7 RPS8 RPS9 RPSA RPTOR RRAGA RRBP1 RSBN1 RTCB RTF1 RTN1 RTN3 RTN4 RUFY1 RUFY3 RUVBL1 RUVBL2 SACM1L SAE1 SAFB SAFB2 SAP18 SARM1 SARNP SARS1 SART1 SART3 SBDS SBF1 SBF2 SCAMP1 SCAMP3 SCAPER SCARB2 SCARF2 SCCPDH SCFD1 SCP2 SCRIB SCRN1 SDCBP SDF2 SDF4 SDHA SDK2 SDSL SEC13 SEC16A SEC22B SEC23A SEC23IP SEC24C SEC31A SELENBP1 SELENOH SEMA6A SEPHS1 SEPTIN10 SEPTIN11 SEPTIN2 SEPTIN3 SEPTIN5 SEPTIN6 SEPTIN7 SEPTIN8 SEPTIN9 SERBP1 SERPINB6 SERPINH1 SET SETD1A SEZ6L2 SF1 SF3A1 SF3A2 SF3A3 SF3B1 SF3B2 SF3B3 SFPQ SFXN1 SFXN3 SGSH SGTA SGTB SH3BGRL SH3BGRL3 SH3BP4 SH3GL1 SH3GLB1 SH3GLB2 SH3PXD2B SHANK2 SHMT2 SHROOM2 SHTN1 SIPA1L2 SIRT5 SKIC2 SKIC8 SLAIN2 SLC12A2 SLC16A1 SLC1A5 SLC25A12 SLC25A13 SLC25A22 SLC25A3 SLC25A4 SLC25A46 SLC25A5 SLC25A6 SLC35F6 SLC3A2 SLC4A7 SLC4A8 SLC8A1 SLIT1 SLK SMAD1 SMAD5 SMAP1 SMARCA4 SMARCA5 SMARCB1 SMARCC2 SMARCD1 SMARCE1 SMC1A SMC3 SMCHD1 SMG6 SMG9 SMN2 SMOC1 SMU1 SMYD3 SMYD5 SNAP25 SNAP29 SNAP91 SNCG SND1 SNRNP200 SNRNP40 SNRNP70 SNRPA SNRPD1 SNRPD3 SNTB1 SNW1 SNX12 SNX17 SNX18 SNX2 SNX27 SNX3 SNX30 SNX4 SNX5 SNX6 SOD1 SON SORBS1 SORBS2 SORD SPAG9 SPARC SPATA33 SPCS3 SPECC1L SPIN1 SPIRE1 SPTAN1 SPTBN1 SPTBN2 SPTLC1 SQSTM1 SRC SRCIN1 SRGAP1 SRGAP2 SRGAP3 SRM SRP14 SRP19 SRP68 SRP72 SRP9 SRPK2 SRPRB SRR SRRM2 SRRT SRSF1 SRSF10 SRSF11 SRSF12 SRSF2 SRSF3 SRSF7 SRSF9 SSB SSR4 ST13 STAMBP STAT1 STAT3 STAU1 STAU2 STIM1 STIP1 STK24 STK39 STMN1 STMN2 STMN3 STOM STOML2 STRAP STRBP STRIP1 STRN STRN3 STRN4 STUB1 STX12 STX1B STX7 STX8 STXBP1 SUB1 SUCLA2 SUCLG1 SUGP2 SUGT1 SUN2 SUPT5H SV2A SVBP SVIP SWAP70 SYN1 SYNCRIP SYNE2 SYNJ1 SYNM SYNRG SYP SZRD1 TAB1 TAGLN TAGLN2 TAGLN3 TALDO1 TANC2 TAOK1 TAOK2 TARDBP TARS1 TBC1D10B TBC1D15 TBC1D9B TBCA TBCB TBCC TBCE TCEA1 TCERG1 TCOF1 TCP1 TENM2 TENM4 TERF2IP TES TFRC THEM6 THOP1 THRAP3 THSD7A THYN1 TIA1 TIAL1 TIMCC TIMM10 TIMM8A TIPRL TJP1 TKT TLE3 TLN1 TLN2 TM9SF3 TMED10 TMED4 TMED8 TMED9 TMEFF1 TMEM106B TMEM132A TMEM205 TMEM245 TMEM43 TMOD2 TMOD3 TMPO TMSB10 TMSB15B TMSB4X TMX1 TNIK TOLLIP TOM1 TOM1L2 TOMM22 TOMM34 TOMM40 TOP1 TOR1AIP1 TP53BP1 TP53I3 TPD52L2 TPI1 TPM1 TPM2 TPM3 TPM4 TPP2 TPPP TPPP3 TPR TPT1 TRA2A TRA2B TRAF2 TRAFD1 TRAP1 TRAPPC12 TRIM2 TRIM25 TRIM28 TRIM3 TRIM36 TRIM46 TRIM67 TRIM9 TRIO TRIOBP TRIP6 TRPV1 TRRAP TSC1 TSC2 TSC22D2 TSLIG3B TSN TTC1 TTLL12 TTYH1 TUBA1A TUBA1B TUBA4A TUBA8 TUBAL3 TUBB TUBB2A TUBB2B TUBB3 TUBB4A TUBB4B TUBB6 TUBB8 TUBG1 TUBGCP6 TUFM TWF1 TWF2 TXLNA TXN TXNDC17 TXNDC5 TXNL1 TXNRD1 U2AF2 U2SURP UBA1 UBA2 UBA3 UBA5 UBA52 UBA6 UBAP1 UBAP2L UBE2K UBE2M UBE2N UBE2O UBE2V1 UBE2V2 UBE3A UBE4A UBL5 UBQLN1 UBQLN2 UBQLN4 UBR1 UBR4 UBXN1 UBXN4 UCHL1 UFD1 UGDH UGGT1 UGP2 UNC119B UNK UPF1 UQCRC1 UQCRC2 UQCRH UROD USO1 USP10 USP14 USP15 USP47 USP5 USP7 USP9X UTRN VAC14 VAMP2 VAMP3 VANGL2 VAPA VAPB VARS1 VASP VAT1 VAT1L VBP1 VCAN VCL VCP VDAC1 VDAC2 VDAC3 VEZF1 VGF VIM VLDLR VPS11 VPS16 VPS18 VPS26A VPS26C VPS28 VPS35 VPS45 VPS4A VPS4B VPS52 VPS9D1 VTA1 VTI1B WARS1 WASF1 WASHC2A WASHC2C WASL WBP11 WDFY1 WDFY3 WDR1 WDR13 WDR37 WDR44 WDR47 WDR48 WDR7 WDR70 WDR77 WDR82 WDR91 WFS1 WIPF2 WNK1 WNK2 WNK3 WWC1 XPA XPNPEP1 XPO1 XPO7 XRCC5 XRCC6 XRN2 YAP1 YARS1 YBX1 YES1 YLPM1 YTHDF2 YWHAB YWHAE YWHAG YWHAH YWHAQ YWHAZ YY1 ZC2HC1A ZC3H4 ZC3HAV1 ZFYVE19 ZMPSTE24 ZNF207 ZNF428 ZNF512 ZNF787 ZPR1 ZRANB2 ZSCAN18 ZYX ZZEF1

Column: 40478_2022_1414_MOESM10_ESM.xlsx-MaxQuant_Filtered_Discovery-Unnamed_159; 40478_2022_1414_MOESM10_ESM.xlsx-MaxQuant_Filtered_Confirm-Unnamed_175
Genes (19): CALML5 CAT CFB CFI DCD HP HPX HSPG2 IGLL5 IGSF8 INS ITIH4 JCHAIN KPRP LAMA1 LAMB1 LAMC1 NID1 TF

Column: 40478_2022_1414_MOESM10_ESM.xlsx-Axonal_Protein_List_Discovery-Axonal_Total
Genes (211): AARS1 ACAT2 ACO2 ACOT7 ACTB ACTC1 ACTG1 ACTR3 AKAP12 ALDOA ANK2 APLP2 ARHGDIA ATP1A1 ATP1A2 ATP1A3 ATP5F1A ATP5F1B ATP6V1B2 ATP6V1G1 BASP1 CALM3 CALML5 CCT2 CCT3 CCT4 CCT5 CCT8 CDH2 CFL1 CFL2 CKB CLIP2 CLTC CNDP2 COPA CRABP1 CRIP2 CRMP1 CTNNA1 DBN1 DBNL DCX DDAH1 DPYSL2 DPYSL3 DPYSL4 DPYSL5 DYNC1H1 ECHS1 EEF1A1 EEF1A2 EEF2 EIF4A1 EIF4A2 ENO1 ENO2 ERP29 FASN FLNA FSCN1 GANAB GAP43 GAPDH GARS1 GDI1 GDI2 GLOD4 GNAI2 GNB1 GNB2 GOT1 GSTP1 H1-2 H1-3 H1-4 H2BC11 H2BC12L H2BC15 H4C8 HNRNPA2B1 HNRNPM HNRNPR HSP90AA1 HSP90AB1 HSPA1B HSPA4 HSPA5 HSPA6 HSPA8 HSPA9 HSPD1 HSPE1 HYOU1 IDH1 IGF1 INA IPO5 IPO9 IRGQ JPT1 KIF21A KIF5B L1CAM LASP1 LDHA LDHB LMNB1 LTF MAP1B MAP2 MAP4 MAPRE1 MAPT MDH1 MDH2 MSN MYH10 MYH9 NARS1 NCAM1 NEFM NEO1 NES NME1 NME1-NME2 NPEPPS OTC PAFAH1B1 PAK2 PAK3 PALM PARK7 PDIA3 PEBP1 PFN1 PGAM1 PGK1 PHGDH PHPT1 PKM PPIA PRDX1 PRDX4 PRKCSH PRPH PSMA7 PSMB5 PTMS RAB11B RAB7A RAN RDX RPS21 RPS8 RPSA RTN4 SCRN1 SEPTIN2 SEPTIN3 SEPTIN7 SF3A1 SFPQ SNAP25 SPTAN1 SPTBN1 SRC STIP1 STMN1 STMN2 STX1B STXBP1 SYNCRIP TAGLN3 TBCA TBCB TCP1 TKT TMED10 TMSB10 TPM1 TPM2 TPM3 TPM4 TUBA1A TUBA1B TUBA4A TUBA8 TUBB TUBB2A TUBB2B TUBB3 TUBB4A TUBB4B TUBB6 TUBB8 UBA1 UBE2M UCHL1 USP5 VAPB VCP VDAC1 VDAC2 VIM YWHAB YWHAE YWHAG YWHAH YWHAQ YWHAZ
